Paper: PMC12749580
Gene lists read by software from the paper's tables and supplementary files (Rummagene). Names were converted to human gene symbols, whatever the organism studied; row order is not kept.

Column: 42003_2025_9274_MOESM5_ESM.xls-Supplementary_Data_2A-Supplementary_Table2A_Full_results_of_the_proteome-wide_MR_in_deCODE
Genes (1697): A1BG A4GALT A4GNT AASDHPPT ABLIM3 ABO ACAA1 ACADM ACADSB ACAN ACAP2 ACAT1 ACAT2 ACBD7 ACE ACOT13 ACP1 ACP5 ACP6 ACVRL1 ACY1 ACYP2 ADA2 ADAM22 ADAM23 ADAM9 ADAMTS13 ADAMTS5 ADAMTSL1 ADAMTSL2 ADGRE2 ADGRE5 ADGRF5 ADGRG1 ADH1A ADH1C ADH4 ADH5 ADH6 ADH7 ADI1 ADIPOQ ADK ADM2 ADPRS ADSS1 AFM AGER AGFG1 AGRN AGRP AGT AHSG AIF1 AIF1L AK1 AKR1A1 AKR1B1 AKR1C3 AKR1C4 AKR1D1 AKR7A2 AKR7A3 ALAD ALCAM ALDH1A1 ALDH2 ALDH3A1 ALDH3B1 ALDH6A1 ALDOB ALDOC ALKBH3 ALOX15B ALPG AMBP AMIGO2 AMY1A AMY2A AMY2B ANG ANGPT1 ANGPT2 ANGPTL1 ANGPTL3 ANGPTL4 ANKRD27 ANTXR1 ANTXR2 ANXA1 ANXA11 ANXA2 ANXA4 ANXA5 ANXA7 AOC1 AOC2 AP1G2 AP2A2 APCS APLP2 APMAP APOA1 APOA4 APOA5 APOB APOBEC3G APOC1 APOC3 APOE APOF APOH APOL1 APOL3 APOM APP APRT ARB2A ARF4 ARFIP1 ARG1 ARHGAP25 ARHGAP45 ARHGEF25 ARL3 ARL4D ARPC1B ARRB1 ARSA ARSB ARSK ART3 ART4 ASAH2 ASF1A ASGR1 ASIP ASL ASPH ASPN ASRGL1 ATF6 ATF6B ATOX1 ATP1B2 ATRN ATXN3 AZGP1 B3GALT6 B3GAT3 B3GLCT B3GNT2 B3GNT8 B4GALT1 B4GALT2 B4GALT6 B4GALT7 BCAM BCAN BCAT2 BCHE BCL10 BDH2 BDNF BET1L BID BIN1 BLVRB BMP1 BMP7 BMPER BOC BOLA1 BOLA3 BPHL BPI BPIFA2 BPIFB1 BPNT1 BPNT2 BRD2 BRSK2 BST1 BTC BTD BTN3A3 BTNL8 C1QC C1QL1 C1QTNF3 C1QTNF5 C1QTNF9 C1R C1RL C1S C1orf198 C1orf56 C2 C3 C4BPA C5 C6 C7 C8G C9 CA1 CA10 CA11 CA12 CA13 CA3 CA6 CA8 CACNA2D3 CACYBP CADM1 CALB2 CALCB CALCOCO2 CAMK2D CAMP CAPG CAPN2 CASP3 CASS4 CAT CBL CBLIF CBLN1 CBLN4 CBR1 CBR3 CCDC126 CCDC134 CCDC50 CCDC80 CCL11 CCL14 CCL15 CCL16 CCL17 CCL18 CCL19 CCL21 CCL22 CCL23 CCL25 CCL27 CCL28 CCL5 CCL7 CCL8 CCM2 CCN3 CCN4 CCN5 CCNH CCS CCT5 CD109 CD14 CD160 CD177 CD200 CD200R1 CD209 CD244 CD248 CD274 CD300A CD300C CD33 CD36 CD4 CD46 CD48 CD55 CD58 CD59 CD5L CD68 CD7 CD72 CD86 CD8A CDCP1 CDH17 CDH5 CDHR5 CDKN1B CDKN2D CDNF CDON CEACAM8 CEL CELA2A CEMIP2 CES1 CETN3 CFB CFD CFH CFHR1 CFHR2 CFHR3 CFHR4 CFHR5 CFI CFL2 CHAD CHGA CHGB CHI3L1 CHI3L2 CHIT1 CHKB CHL1 CHMP2B CHMP3 CHRD CHRDL2 CHST11 CHST12 CHST15 CHST4 CHST9 CILP2 CINP CKMT1A CKMT2 CLEC11A CLEC12A CLEC1B CLEC3B CLEC4C CLEC4G CLIC5 CLINT1 CLMP CLN5 CLPS CLSTN1 CLSTN2 CMBL CMPK1 CNDP1 CNN1 CNP CNPY3 CNRIP1 CNTFR CNTN1 CNTN2 CNTN4 CNTN5 CNTNAP2 COCH COL10A1 COL11A2 COL15A1 COL18A1 COL1A1 COL2A1 COL3A1 COL6A1 COL6A2 COL6A3 COL9A1 COLEC11 COLEC12 COLGALT1 COMP CP CPA4 CPB1 CPB2 CPLX1 CPLX2 CPM CPN2 CPNE1 CPOX CPQ CPXM1 CPZ CR1 CR2 CRABP2 CRADD CRAT CREB3L4 CREG1 CRELD1 CRH CRHBP CRIPTO CRISP2 CRISPLD2 CRLF1 CRNN CROT CRP CRTAC1 CRTAM CRYBB1 CRYGD CRYZ CSF1R CSF2RB CSGALNACT2 CSK CSNK2B CSRP1 CST1 CST2 CST3 CST4 CST5 CST6 CST7 CTRB1 CTRB2 CTSB CTSD CTSE CTSF CTSH CTSO CTSS CTSV CTSZ CX3CL1 CXCL1 CXCL10 CXCL11 CXCL12 CXCL16 CXCL5 CXCL6 CXCL8 CXCL9 CYB5A CYB5D2 CYB5R2 CYTL1 DAPK2 DAPP1 DARS1 DARS2 DBI DBNL DCLK1 DCTD DCTPP1 DCXR DDOST DDT DECR1 DECR2 DEF6 DEFA5 DEFB1 DEFB104A DEFB4A DHX58 DKK1 DKK3 DLK1 DLK2 DLL1 DLL4 DMKN DNAJA4 DNAJB1 DNAJB11 DNAJB12 DNAJB14 DNAJB4 DNAJB6 DNAJB9 DNAJC10 DNAJC17 DNAJC27 DNAJC30 DNER DNPH1 DOC2B DOK2 DPEP1 DPEP2 DPP7 DPT DPY30 DSC2 DSCAM DSG2 DTD1 DTD2 DTX3L DTYMK DUSP28 DUT DYNLL2 EBI3 ECH1 ECHS1 ECI1 ECI2 ECM1 EDAR EDIL3 EFEMP1 EFNA3 EFNA5 EFNB2 EGF EGFLAM EGFR EGLN1 EHBP1 EIF1AD ELANE ELMO1 EMILIN3 ENDOU ENG ENGASE ENO2 ENO3 ENPEP ENPP2 ENPP5 ENPP6 ENPP7 ENTPD1 ENTPD5 ENTPD6 EPB41 EPHA1 EPHA10 EPHA2 EPHA4 EPHA5 EPHB1 EPHB2 EPHB4 EPHB6 EPO ERAP1 ERAP2 ERBB3 ERLEC1 ERO1B ESAM ESD ESM1 ESS2 ETFA EVL F10 F11 F13B F2 F5 F7 FABP1 FABP2 FAH FAHD1 FAIM FAM151A FAM171A1 FAM171B FAM177A1 FAM20A FAM20B FAM234B FAM3B FAM3D FAP FAS FASN FBLN1 FBLN5 FBP1 FBP2 FCER2 FCGR2A FCGR2B FCGR3A FCGR3B FCMR FCN1 FCN2 FCN3 FCRL1 FCRL3 FCRL4 FCRL6 FCRLB FER FETUB FGF2 FGF23 FGFBP1 FGFBP3 FGFR1 FGFR3 FGG FGL1 FGL2 FGR FH FHIT FIS1 FJX1 FKBP1B FKBP2 FKBP4 FKBP7 FLII FLRT2 FLRT3 FLT1 FLT4 FMOD FN1 FOLH1 FOLR2 FOLR3 FOXO3 FRZB FSTL1 FSTL3 FSTL4 FSTL5 FTCD FTL FUT3 FUT5 FUT8 G3BP1 GAA GABARAPL2 GALNT13 GALNT16 GALP GAPDH GAS1 GAS6 GATM GBP1 GBP2 GC GCA GCKR GCLM GDF15 GDI2 GFER GFRA1 GFRA2 GFRAL GFUS GGH GGPS1 GHR GKN2 GLB1 GLCE GLIPR1 GLIPR2 GLO1 GLRX GLRX2 GLRX3 GLTPD2 GLUL GM2A GMDS GMPR GMPR2 GNLY GNMT GNPDA1 GNPNAT1 GNPTG GNRH2 GOLM1 GOLM2 GP1BA GP5 GP6 GPC1 GPC5 GPC6 GPCPD1 GPN1 GPNMB GPX7 GRAMD1C GRAP GRAP2 GREM1 GREM2 GRHPR GRN GSN GSR GSS GSTA1 GSTM1 GSTM3 GSTM4 GSTO1 GSTP1 GSTT2B GSTZ1 GUCA2B GUK1 GUSB GXYLT1 GZMA GZMB GZMK GZMM H1-10 H6PD HABP4 HADH HAGH HAPLN1 HAVCR1 HAVCR2 HBQ1 HBZ HDGF HDGFL3 HDHD2 HDHD3 HEBP1 HEXB HEXIM1 HEXIM2 HGD HGF HGFAC HHIP HIBCH HINT1 HJV HK2 HLA-DQA2 HMBS HMOX1 HNRNPAB HOMER2 HP HPCAL1 HPGDS HPSE HRG HS3ST3B1 HS6ST1 HS6ST3 HSD17B14 HSP90B1 HSPA13 HSPA1A HSPA1B HSPA1L HSPB1 HSPG2 HTATIP2 HTN3 HTRA1 HYAL1 IBSP ICAM1 ICAM4 ICAM5 ICOSLG IDH1 IDI1 IDI2 IDO1 IDUA IER3 IFI16 IFIT3 IFNAR1 IFNGR1 IFNL3 IFNLR1 IGDCC4 IGF1R IGF2R IGFALS IGFBP1 IGFBP2 IGFBP3 IGFBP4 IGFBP5 IGFBP6 IGFBP7 IGFLR1 IGLL1 IGLON5 IGSF3 IGSF8 IHH IL10RB IL11RA IL12B IL12RB1 IL15RA IL16 IL17B IL17RA IL17RD IL18R1 IL18RAP IL1R1 IL1R2 IL1RAP IL1RN IL20RA IL22 IL22RA2 IL27RA IL2RA IL2RB IL33R IL36R IL5RA IL6R IL6ST IL7R IL9 INHBA INHBB INHBC INPP5B INSL5 INSR IRAG1 IRAK4 IRF2 IRF3 ISG15 ISLR2 ISOC1 ITGA2 ITIH1 ITIH2 ITIH3 ITIH4 ITIH5 ITLN1 ITPA ITPKA IVD JAG1 JUND KCNAB2 KDR KIAA1549L KIR2DL3 KIR2DL4 KIRREL2 KL KLB KLC1 KLK10 KLK11 KLK12 KLK13 KLK14 KLK3 KLK7 KLK8 KLKB1 KLRB1 KNG1 KPNA2 KPNA6 KREMEN1 KRT1 KRT20 KRT5 KYAT3 KYNU LAG3 LAMC2 LANCL1 LAP3 LARGE1 LAYN LBP LCN1 LCN2 LCP1 LCT LDHA LDHB LDHC LDLRAP1 LEAP2 LECT2 LEFTY2 LEPR LGALS2 LGALS3 LGALS3BP LGALS9 LGALSL LGMN LGR4 LGR5 LHB LIFR LILRA2 LILRA4 LILRA5 LILRA6 LILRB1 LILRB2 LILRB3 LILRB5 LINGO1 LIPN LMAN2 LMAN2L LOXL3 LPO LRIG1 LRIG3 LRP10 LRP11 LRP12 LRP4 LRP8 LRPAP1 LRRC15 LRRC32 LRRC4B LRRC4C LRRTM2 LRRTM4 LSAMP LTA LTBP4 LTF LUM LY6G6D LY75 LY9 LYPD3 LYPLAL1 LYVE1 LYZ LZIC MAGI2 MAN1A2 MAN1C1 MAN2B2 MANBA MANEA MANF MANSC1 MANSC4 MAP2K1 MAP2K3 MAP3K3 MAPK12 MAPK13 MAPK3 MAPK8 MAPK9 MAPKAPK2 MAPRE1 MAPRE2 MARK3 MASP1 MATN2 MATN3 MATN4 MAX MBL2 MCEE MCEMP1 MCF2L MCL1 MDGA1 MDGA2 MDH1 MDK MESD MET METAP1 METTL24 MFAP2 MFAP4 MFGE8 MFNG MGAT1 MGAT2 MGAT4B MGAT4C MGP MIA MICA MICB MIF MINPP1 MLN MMAB MMP1 MMP10 MMP12 MMP13 MMP19 MMP2 MMP7 MMP8 MMP9 MPG MPIG6B MPO MPPED2 MPST MRC1 MRC2 MSMB MSMP MSR1 MST1 MTHFD1 MTHFD2 MTHFS MTHFSD MTRF1L MUC16 MUSK MVD MX1 MXRA7 MXRA8 MYBPC1 MYOC MYOM2 MYORG MYZAP MZB1 NAAA NADK NAGK NAGLU NAGPA NANS NAP1L4 NAXE NBL1 NCAM1 NCAM2 NCAN NCF1 NCR1 NCR3 NDE1 NDRG3 NDST1 NECTIN2 NECTIN4 NEGR1 NEK7 NELL1 NEO1 NETO1 NEU1 NFASC NFKB1 NHEJ1 NID1 NID2 NIT2 NLGN1 NLGN2 NMB NME2 NME4 NMRAL1 NMRK1 NMT2 NNMT NOG NOTCH1 NOTCH3 NOTUM NPDC1 NPL NPNT NPPA NPPB NPTX1 NPTX2 NPTXR NPW NQO1 NQO2 NRBP1 NRCAM NRP1 NRP2 NRXN3 NSF NT5C NT5C2 NT5C3A NT5C3B NT5DC3 NT5E NT5M NTF3 NTM NTN1 NTN4 NTNG1 NTRK2 NTRK3 NUCB1 NUDCD3 NUDT1 NUDT12 NUDT2 NUDT9 OAF OBP2B OGN OLA1 OLFM1 OLFM2 OLFML3 OLR1 OMD OMG OPCML OSMR OVCA2 OXT P4HB PAICS PAK4 PAM PARK7 PARP1 PARVA PATE4 PAWR PCBD1 PCDH10 PCDH9 PCNP PCOLCE PCOLCE2 PCSK1 PCSK2 PCSK7 PCSK9 PCYOX1 PDCD1LG2 PDCD5 PDCD6 PDCD6IP PDE4A PDE5A PDGFA PDGFD PDGFRA PDGFRB PDGFRL PDHX PDIA5 PDK1 PDLIM1 PDLIM4 PDXK PEAR1 PEBP1 PECR PELO PENK PF4 PF4V1 PFKM PGD PGLS PGLYRP1 PGLYRP2 PGLYRP3 PGM1 PGM2 PGP PHPT1 PI3 PIANP PIGR PIK3CG PILRA PIP PIP4K2A PKDCC PKLR PKP2 PLA2G12B PLA2G2A PLA2G7 PLA2R1 PLAAT2 PLAT PLAU PLAUR PLCG1 PLCG2 PLD3 PLEK PLEKHA1 PLEKHA7 PLG PLOD2 PLOD3 PLTP PLXNA1 PLXNA4 PLXNB2 PLXNC1 PLXND1 PMEL PMM1 PMM2 PMVK PNKP PNLIP PNLIPRP1 PNLIPRP2 PNP POFUT1 POFUT3 POGLUT1 POGLUT3 POLI POLM POMC POMGNT2 POR POSTN PPA1 PPA2 PPCS PPIC PPID PPIE PPIH PPIL1 PPP1R14A PPP1R1A PPP2R5A PPT1 PRCP PRDX1 PRDX6 PREP PRG3 PRKCA PRKCB PRKCSH PROC PROK2 PRPSAP1 PRSS1 PRSS2 PRSS22 PRSS27 PRSS3 PRSS57 PRSS8 PRTN3 PRXL2A PSAP PSAPL1 PSAT1 PSG3 PSG4 PSG5 PSG7 PSG9 PSMB1 PSMB4 PSMB9 PSMD9 PSME1 PSME2 PTEN PTGDS PTGES2 PTGFRN PTGR1 PTGR3 PTHLH PTK7 PTN PTPN7 PTPN9 PTPRJ PTPRS PTPRU PXDN PYGL PYY PZP QDPR QPCT QPCTL QSOX2 RAB1A RAB22A RAB31 RAB6B RAD23B RAD51D RALB RAP1GDS1 RARRES1 RARRES2 RBM17 RBP1 RBP4 RBP5 RBP7 RCAN1 RCN1 RECQL REG1A REG1B REG3A REG3G REG4 RELT REN RET RETN REXO2 RFESD RFK RGMA RGMB RGS18 RHOC RIDA RIGI RIPK2 RMDN1 RNASE1 RNASE2 RNASE3 RNASE4 RNASE6 RNASET2 RNPEP ROBO1 ROBO2 ROR1 ROR2 RPE RPIA RPN1 RPS6KA1 RRAS2 RRM2B RSPO1 RSPO3 RSPO4 RTN4IP1 RTN4R RTP4 S100A12 S100A14 S100A16 S100A2 S100A4 S100A6 S100A7 S100A9 SAA1 SAA2 SAA4 SAR1A SARS2 SAT2 SBDS SCARA5 SCARF1 SCARF2 SCG3 SCGB3A1 SCGN SCO2 SCUBE1 SCUBE3 SDCBP2 SDF2 SDF2L1 SDSL SECTM1 SELE SELENOM SELENOW SELL SELP SELPLG SEMA3C SEMA3E SEMA3G SEMA4A SEMA4C SEMA4D SEMA5A SEMA6A SEMA6B SEMA7A SEPSECS SEPTIN11 SERPINA1 SERPINA10 SERPINA11 SERPINA12 SERPINA3 SERPINA4 SERPINA5 SERPINA9 SERPINB1 SERPINB13 SERPINB4 SERPINB5 SERPINB8 SERPIND1 SERPINE1 SERPINE2 SERPINF1 SERPINF2 SERPING1 SERPINH1 SEZ6L SF3B4 SFRP1 SFRP4 SFTA2 SFTPB SFTPD SH3BGRL2 SH3BGRL3 SH3BP2 SH3GLB2 SHANK3 SHBG SHH SHMT1 SIAE SIGLEC1 SIGLEC12 SIGLEC14 SIGLEC5 SIGLEC6 SIGLEC7 SIGLEC9 SIRPA SIRPB1 SIRPG SLAMF6 SLAMF7 SLIT2 SLITRK1 SLITRK3 SLITRK5 SLITRK6 SLMAP SLPI SMAD1 SMAP1 SMOC1 SMOC2 SMPD1 SMPDL3A SNAP29 SNPH SNUPN SNX1 SNX8 SOD3 SORCS1 SORD SPARCL1 SPART SPATA20 SPHK1 SPINK1 SPINK2 SPINK4 SPINK5 SPINK6 SPINK7 SPINT1 SPINT2 SPINT3 SPOCK2 SPOCK3 SPON1 SPON2 SPP1 SRA1 SRGN SRI SRL ST3GAL1 ST3GAL6 ST6GALNAC6 ST8SIA6 STAMBPL1 STARD5 STAT3 STAT6 STC1 STIM1 STX7 STX8 SUB1 SULT1A3 SULT2A1 SUMO3 SVEP1 SWAP70 SYK SYT11 TAC1 TAFA5 TAGLN TALDO1 TAPBP TAPBPL TAX1BP3 TBCB TBCE TCEA2 TCL1A TCN1 TCN2 TEC TEK TEPSIN TES TESC TF TFF1 TFF2 TFF3 TFPI2 TFRC TGFBI TGFBR3 TGM2 TGM3 THBS1 THBS2 THBS3 THBS4 THG1L THSD1 THYN1 TIE1 TIGIT TIMD4 TIMP2 TIMP3 TIMP4 TINAGL1 TIRAP TLE5 TLL1 TLR1 TLR2 TLR3 TMEFF1 TMEM106A TMEM106B TMEM132A TMEM132B TMEM132C TMEM132D TMEM190 TMEM9 TNC TNFAIP3 TNFAIP6 TNFAIP8 TNFRSF11B TNFRSF17 TNFRSF19 TNFRSF1A TNFRSF1B TNFRSF21 TNFSF12 TNFSF13B TNFSF14 TNFSF15 TNFSF8 TNR TNXB TP53I3 TPI1 TPP1 TPSAB1 TPSB2 TPST1 TPST2 TRDMT1 TREM1 TREM2 TREML1 TREML2 TRIL TRIM3 TSG101 TSSC4 TSTD1 TTL TWSG1 TXNDC12 TXNDC15 TXNDC5 TXNL4B TYRO3 UAP1 UBASH3B UBE2C UBE2F UBE2N UBLCP1 UBXN2B UCMA UGDH UGT1A1 UGT1A6 ULK3 UNC5B UNC5C UNC5D UPP1 UROD UROS USP15 USP8 UST UXS1 VARS1 VASN VAT1 VAV1 VEGFA VEGFC VIM VIT VNN2 VOPP1 VPS26A VSIR VTN VWA1 VWA2 VWC2 VWF WARS1 WBP2 WFDC1 WFDC2 WFDC5 WFIKKN1 WFIKKN2 WIF1 WWOX XCL2 XPNPEP1 XRCC4 XXYLT1 YWHAB ZFAND1 ZG16B ZYX

Column: 42003_2025_9274_MOESM5_ESM.xls-Supplementary_Data_2B-Supplementary_Table2B_Full_results_of_the_proteome-wide_MR_in_Ukb_ppp
Genes (1930): A1BG AAMDC AARSD1 ABHD14B ABL1 ABO ACAA1 ACADM ACADSB ACAN ACE ACHE ACOT13 ACOX1 ACP1 ACP5 ACP6 ACRBP ACRV1 ACTA2 ACVRL1 ACY1 ACY3 ACYP1 ADA ADA2 ADAM12 ADAM15 ADAM22 ADAM23 ADAM8 ADAM9 ADAMTS1 ADAMTS13 ADAMTS15 ADAMTS16 ADAMTS4 ADAMTS8 ADAMTSL2 ADAMTSL4 ADAMTSL5 ADD1 ADGRB3 ADGRD1 ADGRE1 ADGRE2 ADGRE5 ADGRG1 ADH1B ADH4 ADIPOQ ADM AFAP1 AFM AFP AGER AGR2 AGRN AGRP AGT AGXT AHCY AHNAK AHNAK2 AHSG AHSP AIF1 AIF1L AKAP12 AKR1B1 AKR1C4 AKR7L AKT3 ALCAM ALDH1A1 ALDH3A1 ALDH5A1 ALPP AMBN AMBP AMFR AMIGO2 AMN AMOTL2 AMPD3 AMY1C AMY2A AMY2B ANG ANGPT1 ANGPT2 ANGPTL1 ANGPTL2 ANGPTL3 ANGPTL4 ANGPTL7 ANKMY2 ANPEP ANXA10 ANXA11 ANXA2 ANXA3 ANXA4 ANXA5 AOC1 AOC3 AP1G2 AP3B1 APBB1IP APCS APEX1 APOA1 APOA2 APOA4 APOBR APOC1 APOD APOE APOF APOH APOL1 APOM APP APPL2 APRT ARB2A AREG ARFIP1 ARG1 ARG2 ARHGAP25 ARHGAP45 ARHGEF10 ARHGEF5 ARL2BP ARSA ARSB ART3 ART5 ASAH1 ASAH2 ASGR1 ASGR2 ASPN ASPSCR1 ASRGL1 ATP5IF1 ATP6V1G2 ATRAID ATRN ATXN10 ATXN2L ATXN3 AXL AZU1 B3GNT7 B4GALT1 B4GAT1 BACC1 BACH1 BAG3 BAIAP2 BAMBI BANK1 BCAM BCAN BCAT1 BCHE BCL2 BCL2L15 BCR BDNF BGLAP BID BIN2 BLMH BLNK BLVRB BMP10 BMP6 BMPER BNIP3L BOC BOLA1 BOLA2 BPIFA2 BPIFB1 BPIFB2 BRSK2 BSG BST1 BST2 BTC BTD BTN1A1 BTN2A1 BTN3A2 C19orf12 C1QA C1QL2 C1QTNF1 C1QTNF5 C1QTNF6 C1QTNF9 C1R C1RL C1S C1orf116 C1orf56 C2 C2CD2L C2orf69 C3 C4BPB C5 C6orf58 C7 C8B C9 CA1 CA11 CA12 CA13 CA14 CA2 CA3 CA4 CA5A CA6 CA9 CACNB3 CACYBP CALB1 CALB2 CALCA CALCB CALCOCO1 CALCOCO2 CAMKK1 CANT1 CAPG CAPS CARHSP1 CASP1 CASP10 CASP3 CASP7 CASP8 CASP9 CAT CBLN4 CBS CC2D1A CCDC50 CCDC80 CCER2 CCL11 CCL13 CCL14 CCL15 CCL16 CCL17 CCL18 CCL19 CCL2 CCL20 CCL21 CCL22 CCL23 CCL24 CCL25 CCL26 CCL27 CCL28 CCL4 CCL5 CCL7 CCL8 CCN1 CCN2 CCN3 CCN4 CCN5 CCS CD101 CD109 CD14 CD160 CD164 CD164L2 CD177 CD1C CD200 CD200R1 CD207 CD209 CD22 CD226 CD244 CD248 CD27 CD274 CD276 CD28 CD2AP CD300A CD300C CD300E CD300LF CD300LG CD302 CD33 CD34 CD36 CD38 CD4 CD40 CD46 CD48 CD5 CD55 CD58 CD59 CD5L CD6 CD7 CD70 CD72 CD74 CD79B CD80 CD83 CD84 CD86 CD8A CDA CDC27 CDCP1 CDH1 CDH15 CDH17 CDH2 CDH23 CDH3 CDH5 CDH6 CDHR1 CDHR2 CDHR5 CDKN1A CDNF CDON CDSN CEACAM1 CEACAM16 CEACAM19 CEACAM20 CEACAM21 CEACAM5 CEACAM6 CEACAM8 CEBPB CELA2A CELA3A CELSR2 CEMIP2 CENPF CEP112 CEP152 CEP170 CEP20 CEP43 CEP85 CERT1 CES1 CES2 CES3 CETN3 CFB CFD CFH CFHR2 CFHR4 CFHR5 CFI CGA CGB3 CGREF1 CHAC2 CHAD CHCHD10 CHCHD6 CHGA CHGB CHI3L1 CHIT1 CHL1 CHLSN CHMP1A CHMP6 CHRDL2 CILP CIT CKAP4 CKMT1A CLEC10A CLEC11A CLEC12A CLEC14A CLEC1A CLEC1B CLEC3B CLEC4G CLEC4M CLEC5A CLEC7A CLGN CLIC5 CLIP2 CLMP CLPS CLSTN2 CLSTN3 CLU CLUL1 CNDP1 CNP CNPY4 CNTN1 CNTN2 CNTN3 CNTN4 CNTN5 CNTNAP2 CNTNAP4 COCH COL15A1 COL18A1 COL1A1 COL24A1 COL28A1 COL2A1 COL3A1 COL4A1 COL5A1 COL6A3 COL9A1 COLEC12 COMMD1 COMP COMT COQ7 CPA1 CPA2 CPA4 CPB1 CPB2 CPE CPM CPOX CPPED1 CPQ CPTP CPVL CPXM1 CPXM2 CR1 CR2 CRACR2A CRADD CREG1 CRELD1 CRELD2 CRH CRHBP CRIM1 CRIP2 CRIPTO CRISP2 CRISP3 CRNN CRTAC1 CRTAM CRYBB1 CRYGD CRYM CRYZL1 CSF1 CSF1R CSF2 CSF2RB CSF3 CSF3R CSPG4 CST1 CST3 CST5 CST6 CST7 CSTB CTBS CTF1 CTHRC1 CTRB1 CTRC CTRL CTSB CTSC CTSD CTSE CTSF CTSH CTSL CTSO CTSS CTSV CTSZ CWC15 CX3CL1 CXADR CXCL1 CXCL10 CXCL11 CXCL12 CXCL13 CXCL14 CXCL16 CXCL17 CXCL5 CXCL6 CXCL8 CXCL9 CYB5R2 CYTL1 DAG1 DAPK2 DAPP1 DARS1 DBH DBI DBNL DCBLD2 DCC DCN DCTD DCTPP1 DCXR DDAH1 DDC DDHD2 DDR1 DDT DECR1 DEFA1B DEFB104A DEFB4B DHRS4L2 DKK1 DKK3 DKK4 DKKL1 DLK1 DLL1 DMP1 DNAJA4 DNAJB1 DNAJB14 DNAJB6 DNAJC21 DNAJC6 DNER DNM1 DNMBP DNPEP DNPH1 DOC2B DOK2 DPEP1 DPEP2 DPP10 DPP4 DPP6 DPP7 DPT DPY30 DRAXIN DRC8 DSC2 DSCAM DSG2 DSG3 DSG4 DTD1 DTX3 DTYMK DUSP29 DXO DYNLT1 EBAG9 ECE1 ECHDC3 ECHS1 ECI2 ECM1 EDAR EDDM3B EDF1 EDIL3 EDN1 EFCAB14 EFEMP1 EFHD1 EFNA1 EFNA4 EGF EGFL7 EGFLAM EGFR EGLN1 EHBP1 EHD3 EIF2AK2 EIF2AK3 EIF4G3 EIF5 ELN ELOA ENAH ENDOU ENG ENO1 ENO2 ENO3 ENPEP ENPP2 ENPP5 ENPP6 ENPP7 ENSA ENTPD2 ENTPD5 ENTPD6 ENTR1 EPGN EPHA1 EPHA2 EPHA4 EPHB4 EPHB6 EPHX2 EPO EPPK1 EPS8L2 ERBB2 ERBB3 ERBB4 ERI1 ERMAP ERN1 ESAM ESM1 ESYT2 EVI5 EXTL1 EZR F10 F11 F11R F12 F13B F2 F2R F3 F7 FABP1 FABP2 FABP3 FABP4 FABP5 FABP6 FABP9 FADD FAM13A FAM171B FAM20A FAM3B FAM3C FAM3D FAP FARSA FAS FASLG FBLN2 FBN2 FBP1 FCAMR FCAR FCER1A FCER2 FCGR2A FCGR2B FCGR3B FCN1 FCN2 FCRL1 FCRL2 FCRL3 FCRL5 FCRL6 FCRLB FDX1 FES FETUB FGA FGF2 FGF21 FGF23 FGF5 FGFBP1 FGFBP2 FGFBP3 FGFR2 FGFR4 FGL1 FGR FHIT FIS1 FKBP1B FKBP4 FKBP5 FKBP7 FKBPL FLRT2 FLT3 FLT3LG FLT4 FN1 FNDC1 FNTA FOLH1 FOLR1 FOLR2 FOLR3 FOXJ3 FOXO1 FRZB FSHB FST FSTL1 FSTL3 FTCD FUCA1 FUOM FURIN FUT5 FUT8 FXN FXYD5 GAL GALNT10 GALNT2 GALNT3 GALNT5 GALNT7 GART GAS2 GAS6 GASK1A GATD3 GBP1 GBP2 GBP4 GC GCHFR GCNT1 GDF15 GDNF GFAP GFER GFRA1 GFRA2 GFRA3 GFRAL GGACT GGCT GGH GGT1 GGT5 GHR GHRL GIMAP7 GIMAP8 GIP GIPC2 GIPC3 GIT1 GLB1 GLO1 GLRX GLRX5 GLT8D2 GM2A GMFG GMPR GMPR2 GNAS GNLY GNPDA1 GNPDA2 GOLGA3 GORASP2 GP1BA GP1BB GP2 GP5 GP6 GPA33 GPC1 GPC5 GPHA2 GPIHBP1 GPNMB GPR158 GPR15LG GPR37 GPRC5C GRAP2 GRHPR GRIK2 GRK5 GRN GRP GRPEL1 GSN GSR GSTA1 GSTA3 GSTM4 GSTP1 GSTT2B GUCA2A GUSB GZMA GZMB GZMH HADH HAGH HAVCR1 HAVCR2 HBEGF HBQ1 HBZ HCLS1 HDDC2 HDGF HDGFL2 HEBP1 HEG1 HEXIM1 HGF HGFAC HIP1R HJV HLA-A HLA-DRA HLA-E HMBS HMCN2 HMOX1 HMOX2 HNMT HPCAL1 HPGDS HPSE HRC HRG HS1BP3 HS3ST3B1 HS6ST1 HSBP1 HSD17B14 HSDL2 HSPA1A HSPA2 HSPB1 HSPB6 HSPG2 HYAL1 HYOU1 ICAM1 ICAM2 ICAM3 ICAM4 ICAM5 ICOSLG IDI2 IDO1 IDUA IFI30 IFIT3 IFNAR1 IFNGR1 IFNGR2 IFNL1 IFNLR1 IGDCC4 IGF1R IGF2R IGFBP1 IGFBP2 IGFBP3 IGFBP4 IGFBP6 IGFBP7 IGFBPL1 IGHMBP2 IGSF21 IGSF3 IGSF8 IGSF9 IL10 IL10RA IL10RB IL12B IL12RB1 IL15RA IL16 IL17C IL17D IL17F IL17RA IL17RB IL18 IL18BP IL18R1 IL19 IL1R1 IL1R2 IL1RAP IL1RN IL20RB IL22 IL22RA1 IL27 IL2RA IL31RA IL32 IL33R IL34 IL36A IL36G IL36R IL4R IL5RA IL6R IL6ST IL7 IL7R IMMT IMPA1 ING1 INHBB INHBC INPP1 INPP5D INSL4 INSL5 INSR IPCEF1 IQGAP2 ISLR2 ISM1 IST1 ITGA11 ITGA2 ITGA5 ITGA6 ITGAL ITGAM ITGAV ITGB2 ITGB5 ITGB6 ITGB7 ITGBL1 ITIH1 ITIH3 ITIH4 ITIH5 ITPA ITPR1 JAM2 JAM3 JPT2 KAZALD1 KDR KEL KHK KIAA0319 KIF1C KIFBP KIR2DL2 KIR2DL3 KIR2DS4 KIR3DL1 KIR3DL2 KIRREL2 KIT KITLG KLB KLK1 KLK10 KLK11 KLK12 KLK13 KLK14 KLK15 KLK3 KLK4 KLK6 KLK7 KLK8 KLKB1 KLRB1 KLRD1 KLRF1 KLRK1 KRT18 KRT19 KRT5 KYAT1 KYNU LACRT LACTB2 LAG3 LAIR1 LAIR2 LAMA4 LAMB1 LAMP1 LAMP3 LAP3 LAT LAT2 LATS1 LAYN LBP LCAT LCN15 LCP1 LDLRAP1 LECT2 LEFTY2 LEPR LGALS1 LGALS3 LGALS3BP LGALS4 LGALS7 LGALS8 LGALS9 LGMN LHB LHPP LIFR LILRA2 LILRA3 LILRA5 LILRA6 LILRB1 LILRB2 LILRB4 LILRB5 LIPF LMNB1 LMNB2 LMOD1 LONP1 LPA LPCAT2 LPL LPO LRCH4 LRG1 LRIG1 LRIG3 LRP11 LRPAP1 LRRC25 LRRC37A2 LRRC38 LRRFIP1 LRRN1 LRTM2 LSP1 LTA LTA4H LTB LTBP2 LTBP3 LTBR LUZP2 LXN LY6D LY75 LY9 LY96 LYAR LYPD3 LYPD8 LYSMD3 LYVE1 LYZL2 LZTFL1 MAD1L1 MAMDC2 MAMDC4 MAN1A2 MAN2B2 MANF MANSC4 MAP2 MAP2K1 MAP4K5 MAPK13 MAPK9 MAPKAPK2 MARCO MASP1 MATN2 MATN3 MAVS MAX MB MBL2 MCAM MCEE MCEMP1 MCFD2 MDGA1 MDH1 MDK MECR MEGF10 MEGF11 MEGF9 MELTF MEP1A MEP1B MEPE MERTK MESD MET METAP1D MFAP4 MFGE8 MGLL MGMT MIA MICA MICALL2 MIF MILR1 MINDY1 MINK1 MITD1 MLN MME MMP1 MMP10 MMP12 MMP13 MMP3 MMP7 MMP8 MMP9 MMUT MOCS2 MOG MPHOSPH8 MPI MPO MRC1 MRI1 MSLN MSMB MSR1 MSRA MST1 MSTN MTHFD2 MTHFSD MTIF3 MTR MTSS1 MTUS1 MUC13 MUC16 MUC2 MVK MXRA8 MYBPC2 MYDGF MYO9B MYOC MYOM2 MYOM3 MZB1 NAA80 NAAA NADK NAGA NAGK NAGPA NAP1L4 NAPRT NBL1 NCAM1 NCAM2 NCAN NCF2 NCR1 NCR3LG1 NCS1 NECTIN2 NECTIN4 NELL1 NELL2 NEO1 NEXN NFASC NFATC1 NFE2 NFKB1 NFKBIE NFU1 NHERF1 NHERF2 NHLRC3 NID1 NID2 NINJ1 NIT1 NIT2 NME3 NMI NMNAT1 NOMO1 NOS1 NOS2 NOS3 NOTCH1 NOTCH2 NOTCH3 NPC2 NPDC1 NPHS1 NPL NPPB NPPC NPTX1 NPTX2 NPTXR NPY NRCAM NRP1 NRP2 NRTN NSFL1C NT5C NT5C3A NT5E NTF3 NTRK2 NTRK3 NUB1 NUCB2 NUDT16 NUDT2 NUDT5 NUMB NXPH3 OBP2B OCLN ODAM OGA OGFR OGN OLFM4 OLR1 OMD OMG OMP OPLAH OPTC ORM1 OSCAR OSM OSMR OSTN OXCT1 OXT P4HB PACS2 PADI2 PADI4 PAEP PAFAH2 PAG1 PALM PALM2AKAP2 PAM PAMR1 PAPPA PARD3 PARK7 PARP1 PAXX PBLD PBXIP1 PCBD1 PCBP2 PCDH1 PCDH12 PCDH17 PCDH7 PCDH9 PCDHB15 PCOLCE PCSK7 PCSK9 PDCD1 PDCD1LG2 PDCD5 PDCD6 PDE5A PDGFA PDGFC PDGFRA PDGFRB PDIA3 PDIA4 PDIA5 PDLIM7 PDZD2 PEAR1 PEBP1 PECR PENK PEPD PER3 PF4 PFKFB2 PGA4 PGD PGF PGLYRP1 PGLYRP2 PGLYRP4 PHACTR2 PHLDB1 PHYKPL PI16 PI3 PIBF1 PIGR PIK3AP1 PIK3IP1 PILRA PILRB PINLYP PKD1 PKD2 PKLR PKN3 PLA2G10 PLA2G15 PLA2G1B PLA2G2A PLA2G4A PLA2G7 PLAT PLAU PLAUR PLB1 PLCB2 PLEKHO1 PLG PLIN3 PLPBP PLSCR3 PLTP PLXDC1 PLXDC2 PLXNA4 PLXNB2 PM20D1 PMM2 PMS1 PMVK PNLIPRP1 PNLIPRP2 PNMA1 PODXL PODXL2 POMC PON1 PON2 PON3 POSTN PPBP PPCDC PPIE PPL PPM1F PPME1 PPP1R14A PPP1R14D PPP2R5A PRAP1 PRCP PRDX1 PRDX2 PRDX3 PRDX5 PRDX6 PRELP PRG2 PRG3 PRKAB1 PRKAR2A PRKD2 PRKG1 PRND PROC PROCR PROK1 PROS1 PRR4 PRRT3 PRSS2 PRSS22 PRSS27 PRSS53 PRSS8 PRTFDC1 PRTG PRTN3 PSAP PSAPL1 PSCA PSG1 PSMD9 PSME1 PSME2 PSMG4 PSRC1 PSTPIP2 PTGDS PTGES2 PTGR1 PTH1R PTK7 PTN PTPRB PTPRC PTPRF PTPRH PTPRK PTPRM PTPRN2 PTPRS PTPRZ1 PTS PTX3 PVALB PVR PXDNL PXN PYDC1 PYY PZP QDPR QPCT QSOX1 RAB11FIP3 RAB2B RAB44 RAB6A RABEPK RABGAP1L RALB RALY RANBP1 RAPGEF2 RARRES1 RARRES2 RASSF2 RBKS RBM17 RBP1 RBP2 RBP5 RBP7 RBPMS2 RECK REEP4 REG1A REG1B REG3A REG3G REG4 RELT REN RET RETN RGMA RGMB RHOC RIDA RIGI RILPL2 RLN2 RNASE1 RNASE10 RNASE3 RNASE4 RNASE6 RNASEH2A RNASET2 RNF149 RNF43 ROBO1 ROBO2 ROBO4 ROR1 RPA2 RPL14 RRM2 RRM2B RSPO1 RSPO3 RTBDN RTN4IP1 RTN4R RWDD1 S100A11 S100A12 S100A13 S100A14 S100A16 S100A3 S100A4 S100P SAA4 SAMD9L SAT2 SAXO6 SBSN SCAMP3 SCARA5 SCARB2 SCARF1 SCARF2 SCG2 SCG3 SCGB1A1 SCGB3A1 SCGB3A2 SCGN SCLY SCN4B SCPEP1 SCRG1 SCRN1 SDC1 SDC4 SDCCAG8 SDK2 SEC31A SEL1L SELE SELENOP SELL SELP SELPLG SEMA3F SEMA4D SEMA6C SEMA7A SEPTIN8 SERPINA1 SERPINA11 SERPINA12 SERPINA3 SERPINA4 SERPINA5 SERPINA6 SERPINA9 SERPINB1 SERPINB5 SERPINB6 SERPINB8 SERPINB9 SERPINC1 SERPIND1 SERPINE1 SERPINE2 SERPINF1 SERPINF2 SERPING1 SERPINH1 SERPINI1 SERPINI2 SESTD1 SETMAR SEZ6 SEZ6L SEZ6L2 SF3B4 SFRP1 SFRP4 SFTPA1 SFTPA2 SFTPD SGSH SH2B3 SH3BP1 SH3GLB2 SHBG SHISA5 SHMT1 SHPK SIAE SIGLEC1 SIGLEC10 SIGLEC5 SIGLEC6 SIGLEC7 SIGLEC8 SIGLEC9 SIL1 SIRPA SIRPB1 SIRT2 SKAP1 SLA2 SLAMF1 SLAMF6 SLAMF7 SLAMF8 SLC16A1 SLC27A4 SLC39A14 SLC39A5 SLC4A1 SLIT2 SLITRK1 SLITRK6 SLMAP SLURP1 SMAD3 SMARCA2 SMOC1 SMOC2 SMPD1 SMPD3 SMPDL3A SNAP25 SNAP29 SNCA SNCG SNED1 SNX15 SNX18 SNX9 SOD1 SOD2 SOD3 SORBS1 SORCS2 SORD SORT1 SOST SPAG1 SPARC SPARCL1 SPESP1 SPINK1 SPINK2 SPINK4 SPINK5 SPINK6 SPINK8 SPINT1 SPINT2 SPINT3 SPOCK1 SPON1 SPON2 SPP1 SPRR3 SPRY2 SPTLC1 SRP14 SSC4D SSC5D ST3GAL1 ST6GAL1 STAB2 STAMBP STAT2 STC1 STC2 STX16 STX4 STX7 STX8 SUGP1 SULT1A1 SULT2A1 SUMF1 SUMF2 SUOX SUSD1 SUSD2 SUSD4 SUSD5 SV2A SWAP70 TAB2 TACC3 TACSTD2 TAFA5 TALDO1 TBC1D17 TBC1D23 TBCA TBCB TBCC TCL1A TCN1 TCN2 TCTN3 TDP1 TDRKH TEF TEK TEX101 TF TFF1 TFF2 TFF3 TFPI TFPI2 TFRC TG TGFA TGFB1 TGFB2 TGFBI TGFBR1 TGFBR2 TGFBR3 TGM2 TGOLN2 THBD THBS2 THBS4 THOP1 THPO THSD1 THTPA THY1 TIE1 TIGAR TIGIT TIMD4 TIMM10 TIMP2 TIMP3 TIMP4 TINAGL1 TIPE2 TJAP1 TK1 TLR1 TLR3 TLR4 TMED8 TMEM106A TMEM132A TMEM25 TMPRSS11D TMPRSS15 TMPRSS5 TMSB10 TNC TNF TNFAIP2 TNFAIP8 TNFRSF10A TNFRSF10B TNFRSF10C TNFRSF11A TNFRSF11B TNFRSF12A TNFRSF13B TNFRSF13C TNFRSF14 TNFRSF17 TNFRSF19 TNFRSF1A TNFRSF1B TNFRSF21 TNFRSF4 TNFRSF6B TNFRSF8 TNFRSF9 TNFSF10 TNFSF11 TNFSF12 TNFSF13 TNFSF13B TNFSF14 TNFSF8 TNN TNR TNXB TOP2B TOR1AIP1 TP53 TP53I3 TPK1 TPMT TPP1 TPPP3 TPR TPSAB1 TPSD1 TRAF2 TRDMT1 TREH TREM2 TREML2 TRIM21 TRIM25 TRIM40 TRIM5 TRIM58 TSC22D1 TSPAN1 TSPAN8 TSPYL1 TST TTF2 TTR TXN TXNDC15 TXNDC5 TXNRD1 TYMP TYRO3 TYRP1 UBAC1 UBE2L6 ULBP2 UMOD UNC5D UNG UPB1 UROD UROS USP28 USP8 UXS1 VAMP5 VAMP8 VASH1 VASN VAT1 VAV3 VCAM1 VCAN VCPKMT VEGFA VEGFB VEGFC VGF VIT VMO1 VNN1 VNN2 VPS4B VSIG10 VSIG10L VSIG2 VSIR VSNL1 VSTM1 VSTM2L VTCN1 VTI1A VWA1 VWC2 VWC2L VWF WARS1 WASF1 WASF3 WASHC3 WFDC1 WFDC12 WFDC2 WFIKKN1 WFIKKN2 WIF1 WNT9A WWP2 XCL1 XRCC4 YES1 YJU2 YOD1 ZBP1 ZBTB16 ZBTB17 ZFYVE19 ZP3 ZPR1

Column: 42003_2025_9274_MOESM5_ESM.xls-Supplementary_Data_2C-Supplementary_Table2C_F-statistics_for_instrument_strength_of_significant_proteins_in_deCODE
Genes (21): C1R C2 CNTN2 DECR2 ERAP2 F7 FAM177A1 GRHPR HSPA1A HSPA1L IGF2R IL36R INHBC MXRA8 NCAN NID2 NIT2 PTGR1 S100A16 SPINT2 THG1L

Column: 42003_2025_9274_MOESM5_ESM.xls-Supplementary_Data_2D-Supplementary_Table2D_F-statistics_for_instrument_strength_of_significant_proteins_in_Ukb_ppp
Genes (8): APOM CFB CPA2 EPHA2 NID2 NPTX2 PTGR1 VSNL1

Column: 42003_2025_9274_MOESM6_ESM.xls-Supplementary_Data_3A-Supplementary_Table3A_Full_results_of_the_reverse_MR_for_significant_proteins_in_deCODE
Genes (24): ATP13A1 BTN2A1 BTN3A1 BTN3A3 CILP2 COMP COPE CRLF1 ELL ERO1A GDF15 H1-2 H3C4 HAPLN4 JUND LRRC25 LSM4 NCAN PYGL SCGN SCUBE1 SHISAL1 SULT4A1 TMEM59L

Column: 42003_2025_9274_MOESM6_ESM.xls-Supplementary_Data_3B-Supplementary_Table3B_Full_results_of_the_reverse_MR_for_significant_proteins_in_Ukb_ppp
Genes (12): BTN1A1 BTN2A1 BTN3A2 COMP COPE CRLF1 GDF15 LRRC25 NCAN PRR5 SCGN SUGP1

Column: 42003_2025_9274_MOESM7_ESM.xls-Supplementary_Data_4-Supplementary_Table4_Tissue_expression_of_GWAS_and_PW-MR_genes; 42003_2025_9274_MOESM7_ESM.xls-Supplementary_Data_4-Unnamed_1
Genes (22): C1R CNTN2 CPA2 DECR2 EPHA2 ERAP2 F7 FAM177A1 GRHPR IGF2R IL36R INHBC MXRA8 NCAN NID2 NIT2 NPTX2 PTGR1 S100A16 SPINT2 THG1L VSNL1

Column: 42003_2025_9274_MOESM8_ESM.xls-Supplementary_Data_5-Supplementary_Table5_PPI_analysis_among_current_medications_and_identified_potential_causal_proteins_using_STRING_database
Genes (5): ACVR2A C1QA CFHR4 ERAP1 OLR1

Column: 42003_2025_9274_MOESM8_ESM.xls-Supplementary_Data_5-Unnamed_1
Genes (5): C2 CFB ERAP2 HSPA1L INHBC

Column: 42003_2025_9274_MOESM9_ESM.xls-Supplementary_Data_6-Supplementary_Table6_Druggability_of_proteins_potentially_causally_associated_with_PHC
Genes (27): APOM C1R C2 CFB CNTN2 CPA2 DECR2 EPHA2 ERAP2 F7 FAM177A1 GRHPR HSPA1A HSPA1L IGF2R IL36R INHBC MXRA8 NCAN NID2 NIT2 NPTX2 PTGR1 S100A16 SPINT2 THG1L VSNL1
